Gene lists read by software from the paper's tables and supplementary files (Rummagene). Names were converted to human gene symbols, whatever the organism studied; row order is not kept.

Genes (273): BICD1, IL12RB1, GP6, RPP25, RANBP1, SAYSD1, DGAT1, ARID4B, SF3B6, SLC25A26, HGS, NID2, ZNF664, SPSB2, DAB2, SULF2, BAZ1A, MACF1, NRIP1, ZNF426, STARD13, DLC1, LY6G5C, ZDHHC14, FPR2, CSTF3, TNIP2, SLC24A4, CXCL16, FHL1, TAGLN2, ATP2B1, NAP1L5, MND1, NUAK2, BEST3, CBX4, CENPF, RPS3A, SLA, EID2, CTSC, TMEM71, PRPF38A, CD3E, MORC4, SLC12A2, FANCL, BPGM, CCR9, BRF2, SUV39H1, CYTIP, ECT2, UBE3B, SGO2, MARK3, LPAR5, KEAP1, AKAP19, GOPC, SLC17A3, RGS16, SMG9, CLDN4, HBS1L, BACH2, ALDH18A1, OLFML2B, MIS18A, PECR, COPRS, PDCD1LG2, GIMAP5, ZC3H12A, ASB8, RNASEH2A, RGL4, CCL19, ATP6V0E2, IL2RG, SEC24D, KIR2DS2, TRPC1, FABP4, DNAJB4, DDC, RNF144B, PCNP, ITGA2, RNF186, NFATC2IP, TCF4, CRYZL1, DNAJC15, CXCL12, MGST2, TLR10, ALOX15, A2M, CALML4, SLC25A21, ATP5F1D, ZNF559, PTP4A1, IL1R2, S100A12, NRBP1, TIMM44, NOS1AP, CDC27, COL24A1, CAV1, CCL20, TMEM45B, STMN1, IL15RA, CYBB, LAIR1, TUBB3, MTA1, GMEB1, TLR7, TGM2, RGS10, IFNG, GTF2H1, CLDND2, GAGE12I, OSMR, CADM2, COX6C, KANSL2, ESRRA, DDB2, FAH, H6PD, GP9, ZWINT, IFNA14, GABARAPL1, AMY2B, JAG1, VSTM1, TNFSF13B, ENKUR, H2BC15, NISCH, CD27, CD3G, NCBP3, SMIM3, IL2RB, WDR24, KLF6, AMOT, MARCKS, MORF4L1, ENG, MPPE1, ACBD5, ADAMTS20, CENPM, MAP2K2, ZFP91, TTK, CXCR2, OR7D2, ADAM28, FAM110B, TBC1D9, CXCL8, STK24, MB21D2, RAB6B, PRSS23, SHLD1, WEE1, MUC3B, OCRL, NBEAL2, SURF6, SLC35A2, CD19, FKBP5, TMT1B, APOL2, CHKA, NCOR2, CALCRL, AP1S1, SSR2, WNT11, TMEM127, DHCR24, NR1H4, MSX1, SDSL, CD79A, EMC8, SRP9, SLC25A31, KIF14, TCL1A, ABR, SACM1L, EMC1, MAT2B, MAFB, ATG3, BCL7C, GPR137B, SCAP, NLRC5, ELL2, CYP4F3, EFEMP1, LEPR, GOLGA5, SNAPIN, RMDN1, PDE5A, PRADC1, ZNF569, PDGFC, TRIM6, RORA, PDZK1, RGL1, SMAD2, GTF3A, CD1B, LBH, NSRP1, RIMS3, MT1A, MTFR2, FCRL3, IFT57, STXBP3, ERMAP, TAF9, COL5A1, HERC5, STX7, CKMT1A, TSC22D3, NSUN4, CLDN9, NSUN2, ZPBP, GYPE, P2RY14, RPS17, NUCB1, DCC, KCNH1, CPVL, PTPRCAP, ABCA1, CDH2, TINF2, CCDC24, PNPLA6, MAST4, PLK3, FTH1, F5, PHTF2, SUCO, NMRK1, RSAD2, NUP205
Column: mmc4.xlsx-Module_gene_list-V17

Genes (253): GTSF1L, BTBD3, LAPTM4B, FYB1, SLC49A3, SLC15A3, IL18R1, CCL3, PBLD, TBCA, ATP5PO, CCDC15, CD79B, COL4A2, BRICD5, NR1H2, DSCC1, CD86, CLDN7, ORM2, ABCA8, FLCN, UGT8, IGF2BP3, ZNF655, CRIM1, CSE1L, CNTNAP3, IRAK3, PCNA, SLX4, PDCD4, UBB, ESPL1, CDC34, NMNAT3, NR1D2, SIX5, ITGB4, CD80, E2F4, LAMA4, SLC6A12, PDIA5, ANAPC7, GGH, ELOVL4, BRD7, TPX2, FBXO38, SP140, BUB1, PDE7A, GTPBP2, HLA-DRB4, PSAP, ZNF589, UTY, FAR1, TTC32, PCK2, DOK3, PAN2, CCL20, IGL, CPSF3, SUPT3H, NUF2, TLR8, PSMD10, LILRA5, RMC1, TMEM267, STAP1, PFN1, GNB2, LIG1, CCDC69, ATP5PF, MARF1, CXCL1, LRIF1, ZNF160, MSANTD4, DGKE, CDC6, NAGLU, IL1B, COBLL1, NFE2, ADAMTSL2, CCS, EOMES, UHRF1, H2BC11, RNPEPL1, TMEM218, C1GALT1C1, PLAG1, CENPE, PSMA1, DPH5, RUMY1, C1orf162, DDX17, B3GLCT, VMA12, GPR155, RAB32, RASGRP4, CKMT1B, TBC1D10A, MCM3, PCSK6, LOC400499, XPNPEP2, SLC12A1, RTKN2, PANK3, COMP, ARPC4, CHEK1, GZMK, PRR15L, NECTIN3, HLX, S100A12, TM7SF3, TMX1, MOSMO, CES1, TLR6, GSTT1, SIGLEC16, UNC119, ABI1, CCNT2, PAQR6, EHBP1, SCD, G6PD, KMT5B, OR2H1, GOLGA4, ZNRF2, PRKCE, CFTR, SYCP1, PTPRA, COX7A2L, NME6, SLC35A1, SVIL, RGMA, HNRNPA1, SFTPA2, CENPU, RBFOX1, REPS2, HOXC13, CUEDC2, NFAM1, FCRLA, ZBTB11, NID1, TRD, EIF2S1, KIF2C, NINJ1, UBE2J2, RESF1, CD24, HES4, FLT3LG, HNF4A, NAA25, SELL, MOV10, SLC40A1, RAD50, ZNF415, RABGAP1L, GDF15, BEX1, RAD51, TXNDC15, STXBP2, PSEN2, RAB27A, H2AX, IKZF1, KMT2C, CBR4, PITPNM1, SLC8A1, NT5C2, NOC2L, TREML1, CEP72, GIPC2, CPNE8, STAB1, HNRNPUL2, WEE1, REEP4, MST1, COL4A4, SYK, SLC2A8, CD300A, RFC5, IFNG, AP1S1, CALD1, UBE2M, PPP1R9B, KLRK1, LDB2, GPR183, RICTOR, DDX60, CAPG, WDR46, POU2F2, ARMC6, PCDHA3, ZNF3, CAMK1G, SLC27A2, PAK1IP1, ABTB3, B3GNT2, KIR2DS3, ANK1, ATP5MC2, STAU1, RAB43, AGER, MTHFD2L, PARVB, AARSD1, CDK14, CDC26, NCOR2, MRPL2, CENPK, GNG2, TCN2, TASP1, PCBD2, BTLA, CLSPN, FAM135A
Column: mmc4.xlsx-Module_gene_list-V18

Genes (230): PPP1CA, ZBTB11, COL5A2, YOD1, BRD2, RAB8A, NR3C2, TMEM258, RBM17, CARD9, GNAI2, FBN2, RPS18, KCNH2, OTOF, ITIH2, CCL8, UCK2, UBE2C, PTCRA, TRMT11, NXT2, C9orf152, TMEM263, LMNA, SLAMF7, ATF2, SLC27A2, TRHDE, ITGAM, CRYZL1, PRKRA, HBG1, SLC16A3, SF3B3, DLG4, PIR, CENPI, FERMT1, UBA5, SLC12A9, PDGFC, SPAG5, ZNF707, TNS4, FCRL5, CNPY2, RUMY2, VAMP4, IMPG2, XCL2, YPEL1, SPRY2, ZNF548, UBN1, CEPT1, ABCG2, KDM3B, CHMP4C, CPPED1, CD36, ST3GAL6, DHPS, SUCLG1, BICDL1, TAL1, ADAM28, ATP13A2, PPP2CB, CD40, TBKBP1, FAXDC2, PSD3, GLDN, PLCL1, FBN1, CRISP3, ACKR5, CD9, TMEM18, DENND1A, RAMAC, HDC, ZNF416, UBE2H, UBR7, TSC1, SERPINI1, ARAP1, HSPB3, MYL11, CCDC28A, CELF1, GBA3, SYT15, ASF1B, RPA3, YIF1B, GNPAT, ASGR1, NUMA1, SLC1A3, PBX1, CSF3R, ABCB4, SPIB, MST1, PCBD1, TCTA, CDC14A, KIF1B, GUCY1B1, INSIG1, CDCA3, ATP5PF, DUSP1, CXCL5, HLA-DQB1, SLA2, PCNA, NCBP1, GMPR2, UBXN7, UBA3, CXCR3, PDSS1, FEM1B, NDST3, ZNF93, EFEMP2, MGST1, SEH1L, NFKB2, ACADM, TMPRSS2, RBBP6, ZC3HAV1, KIR2DL3, COX10, KLHL14, P2RY13, PLCB1, CREBL2, JAK1, MCM7, POLR1H, SMC1A, DLGAP4, HRH4, TRPM4, PDGFA, HILPDA, MED9, SLC26A6, RTL8C, PLEK, CD3E, ALOX5, JAK3, MKKS, DYNLL1, CXCL10, SPIRE1, OXR1, SLC2A4RG, SLC25A28, VNN2, COL4A1, RELA, GPSM3, CXCL3, DNAJC18, CNIH1, PLD3, TCN1, CD86, ASMTL, SLC25A12, ABHD16A, PHACTR1, CDHR5, RANBP1, CDC40, CLEC4D, FGD2, IRAK3, RSRC2, CETP, SULF2, PTGER2, KCNN4, DBF4, DNAAF5, SMYD2, RPL10A, TLR2, EPS8L3, DYNLT5, IRF8, DHCR24, CLK4, POLR3A, TPTE, NEK2, IFI27L1, CDIPT, SGSM2, GP5, SH2D3C, COL16A1, KCNK3, EID2B, TMEM70, HIBADH, GINS4, ITGB3, NUF2, PPP4R3A, GPR137B, EPHB4, SDC1, RNF157, ZMYM1, ZMAT1, ELF1, KIR3DL2, DDX59, MBD2, FIBP, TRAT1
Column: mmc4.xlsx-Module_gene_list-V19

Genes (229): SUDS3, MRPS21, HSH2D, HTRA2, CLK2, FCGR2A, BCL11A, SPHK1, LONRF3, OLR1, DTWD2, SGTA, BTAF1, IGFBP3, MTMR12, PPP4R1, NUP37, HEPH, C4BPA, COL4A1, GPS1, LAPTM5, PCDHB4, ATG4C, ZBTB2, CEP19, PPP1R14D, ATG16L2, CENPK, TOR3A, SERPINA3, PARD6A, RBM47, APOL1, NRGN, ARMCX2, MYBL2, SLC15A3, PCLAF, RBMX, MSI2, ZNF583, ZNF367, PDZK1, ARB2A, ANG, PPP1R11, AHR, SRP9, LYRM4, JUP, HLA-DOB, FGL2, TCAIM, XCL1, PPIF, ASPM, CD302, SHOX2, INTS11, ARL17A, SEMA6A, UBASH3B, ATRIP, MAPK8IP3, FASTK, ELOVL4, CCDC124, ACTN4, UBXN6, FCER1G, CAMK4, IL12RB1, LMNB1, SEC22C, ZNF701, KIAA0930, IFNA10, RNF182, CMKLR1, ASB13, SPSB1, TAMM41, PDS5B, IL27RA, TAF10, SGPP2, MYD88, PABPC3, PRG2, PTPN7, FAABTP, TNFAIP8, CLEC3B, POLE2, SCN9A, IL1R1, IPO4, PDE4B, KCNN3, HELZ2, CD96, MSC, COL5A2, TBC1D3, COA4, ASMTL, IFNG, PBXIP1, TP53INP2, GAS2L1, GDAP2, FCGR2B, IL3RA, SETD3, UBXN4, IRF7, KCNH2, ZFAND3, FASTKD1, HNRNPL, RBFA, CENPH, CBS, CST3, BLNK, BUB3, MFSD12, C9orf72, ACACB, NDC1, LEF1, CDS2, CSTA, CCR1, FRY, MELK, CD19, TYROBP, CD7, FBXL12, MAP2K2, KCTD16, PRMT1, NLGN1, CCNB1, CIAO2B, WEE1, GIMAP2, AP5M1, TAL1, CLIP2, CDH5, APBB1IP, ITGB3, BUB1, GSTM1, SKA1, CYP2S1, CWC25, RNF128, RUMY3, TWF1, IGH, COASY, ZMIZ2, IL1R2, CDC6, FBXO5, RALGPS2, WDR54, CXCR1, PLK4, PSAP, IQSEC1, TGFBI, CCL13, GCNT2, DYNLRB1, SUPT3H, ZNF468, TCEA2, CFD, GP1BB, FCRL1, TGFB1I1, KIR2DS1, GPA33, MICU2, ATP5F1D, ABCC10, SEC61A2, ZNF446, MCM6, MIEF1, SLC10A7, FZD3, NFIC, PPP4R3A, BUD13, POTEM, TCEANC2, MED13L, NIBAN3, MAP7D3, FZD6, DNAL4, DUS3L, AXL, SCRG1, EVI5, PIM1, MRFAP1L1, RPS6KB2, RNGTT, RPS3A, SLA2, DMAC1, KLRF1, SFXN5, GYPE, ACTN1, CEACAM1, POMGNT1, ITGB5, DRD4, SEC31B, LAMC1, LRRC15
Column: mmc4.xlsx-Module_gene_list-V20

Genes (213): REM2, DVL3, ZNF75D, PSMD1, CRACR2B, FCRLA, HSPA1A, RORA, FPR2, NRROS, ITGAM, KCTD12, NDUFA7, FGFBP2, NSMCE3, FBLN2, FAM20B, VPREB1, C1QB, EMD, FAM114A2, MAPRE3, CASP8, EIF2B1, YY1, MCM5, APBA3, SYN2, EPN1, ACAD8, KIF4A, TRIM39, BNIP3L, NSF, LACTB, TRPV2, ADGRG5, A1CF, MKLN1, LAMP2, RAB11FIP2, ZNF254, KRTCAP2, CMTM7, PFN1, DERL3, ZBP1, NFE2, MKRN2, RAI1, FIGNL1, DEPDC5, ABHD2, SARNP, GATD3, RPS3, DOK2, ARL6IP6, CXCL5, TMEFF2, CTR9, NIPA2, LY6G6F, RNLS, ZNF367, BAD, TAF5, GINS1, ERGIC1, BPTF, RALGAPA1, BBS1, STK40, TLR6, GLYR1, TNC, RALGPS1, ZMAT1, CDK6, BCKDHB, SETD6, EPS15, AMMECR1L, FGR, LRRN1, TXNRD2, TM9SF1, VPS72, TSGA10, SLC66A3, CD151, ITK, NDUFB11, EIF4H, PRMT6, FLVCR2, ARHGAP6, SAMSN1, IPO5, ZNF609, SNX10, ZNF576, PIP5K1B, HSDL2, SIGLEC9, ATG13, CDC25C, TSC2, HAUS8, EYA2, SASH1, TMEM158, COL4A2, ARHGAP32, GCN1, TRIM7, IL1R1, FCGR2B, CKS2, HPS5, PARP8, DPP4, SLC43A1, ADAP2, ENG, DMRTB1, AZU1, CENPF, FCRL2, COL5A1, PAIP1, SLC38A11, RAD51, KIR2DL1, ANKRD30B, HMGA1, ABCB4, ANAPC11, PEX7, LINS1, CYB5R1, CELSR1, NTRK2, ACBD6, VIL1, ITPK1, CTSH, UTS2, HHEX, ZNF280B, DAPK3, ITGB1BP1, CXCL8, SLCO4C1, IFITM3, CKAP5, MCM2, PNPLA6, FANCB, TMEM63B, PVRIG, CHEK2, MCEMP1, SPTLC2, OSBPL10, OSBPL1A, BCL2, SPIN4, ANXA5, ASAH1, BDP1, SHMT1, SLITRK6, LGALS4, CD27, NDUFS1, TRAT1, SKA3, KRT10, PAXBP1, FN1, ZNF444, IFI27, CENPA, LRRC75A, SFRP1, SH3BGRL, LRRN3, SREK1, PIGC, ITGAL, MRPL52, SMPD2, TPX2, PDE6H, PTPN11, HMOX1, ZNF91, RUMY4, ZBTB21, MSC, APOL4, DCLRE1A, CEP290, HCAR3, RBBP8, CNN3, RNF7, TUBB6, JPH2, UBLCP1, STX16, CTDSP1
Column: mmc4.xlsx-Module_gene_list-V21

Genes (197): COL4A2, CAMP, IFNGR1, CHI3L2, ADM, COL5A1, FURIN, VPS13B, POSTN, AKAP11, RPS15, SLC6A13, LAMA4, H3C10, SIGLEC10, CHMP4B, PANX2, PIGN, EAPP, THEMIS, SLC41A3, KRT23, PLP1, PCDH9, PAK2, ZHX3, SLC6A16, ROCK1, ERCC5, FCGR2B, MAGED2, FANCE, OLIG2, ITGAL, TNFAIP1, CD247, LILRB2, SCO1, RAD50, DOCK7, ATL2, CAMK2D, FLNA, SPDL1, TGFBR2, NOD2, CLEC2D, CD24, NOG, GSPT1, CHST15, CRTAM, CXCL6, DYSF, ACTN4, BBLN, ZMYM3, ZNRF1, PROS1, CXCL10, UBE2R2, EXD2, H4C4, VPS35, ENTPD7, TMEM88, LSM7, COL4A1, CNOT1, SELENOS, ZNF358, DNAJC19, MRPS2, TMT1A, NSMAF, CASK, DNAJA4, CCL2, ITGAM, PRRT3, VPS50, DUSP6, RPL6, SLC6A4, DDIAS, CLDN5, GDPD5, GSPT2, TUBA8, TADA2A, WARS1, ALG11, KRTAP10-11, SPTLC1, CENPE, TYSND1, CHRAC1, ULK3, HSPA8, LY86, POC1B, SLC7A6OS, ARHGAP30, PKNOX1, PKP4, DNAJC1, KLRC3, PWP2, L3MBTL2, TLR2, SFRP2, CCND2, GSS, ZNF518A, TSG101, ENTREP3, C1orf21, MAP2K7, GYPC, HLA-DPB1, FHL2, PIP5K1B, MRPL45, DAPK1, NDUFS2, PDCL, SIGLEC9, ATP8B4, PTGFRN, TMEM140, CFD, SLC22A4, TRAM2, TAF7, UPF1, SCAPER, GBP2, GMDS, MCM6, SPACA9, BCL3, ZFYVE16, NLGN4Y, SAMD3, WDR70, MAL, HMGB3, ZNF549, DHRS1, PLA2G7, PSAT1, XRN2, SMIM14, EOMES, CAPZA2, NAPEPLD, GDF11, CHEK1, CDT1, CTNNBIP1, TUT7, FANCI, VPREB3, STARD5, ADAM15, NAV1, PTPRC, POLR2L, ANKRD20A1, RBM34, CCNC, BLTP2, HUWE1, MCM4, COQ8A, CENPW, PLEKHA2, MOB3A, BLNK, H1-6, UGT2B17, YARS1, CPNE5, ERGIC1, GPR82, NIFK, LRRC19, ACOT2, UTP18, POP4, KRTAP5-1, COPG1, LUC7L, ANKH, NR4A3, ARFIP1, PTPN6
Column: mmc4.xlsx-Module_gene_list-V22

Genes (198): ANKS3, TGFBR3, PDCD1LG2, CLYBL, MINAR1, STK35, WAPL, FA2H, CAPNS1, CCR2, EOMES, TMEM97, PCDHA3, FCAR, MPZ, CD163, TLR2, DNAJC3, IFI27L2, RHOBTB3, TSPO2, CAPZB, SPCS1, PKMYT1, COCH, RAB11B, AIF1, MCM4, FAM107A, SLC2A6, PSMF1, AOC3, CSRNP1, FCRL1, PDCD2, CDK2AP1, LAP3, PRXL2C, KLF4, TAS2R10, UBL3, HGS, PLAG1, CD22, ANKRD44, HACD4, AK3, ADRA2C, CASZ1, KIAA1671, MAX, HDAC9, EIF1AY, HECW2, GALNT12, CHMP7, PRRG4, NNT, ANKEF1, GZMA, PRKCQ, HLA-B, OPN3, RHAG, RNF6, NOAZFP, ZNF248, DEXI, FTSJ3, CWF19L1, CTBP1, TRMT112, VCPIP1, HNF4G, METTL16, PVRIG, LILRB1, UBA6, PHKG2, TBC1D20, SGO1, SLC15A4, IL1R1, ARID4B, FHIP2B, SLCO3A1, CCNL1, IRAK3, SIRT5, CCDC137, CCL15, SHCBP1, NEIL2, NAPRT, EVA1C, CDV3, PPM1A, TEX30, CD151, EMILIN1, RBP5, TRIB2, ARL5B, MRPL30, EYS, OSGIN2, TBC1D14, FZD1, NUSAP1, TIAM2, MEFV, ATP10D, HMBS, IFT38, DSCC1, HPD, IGH, ELMO3, UBE2B, ACTN1, CHN1, SCD, COL5A1, ENG, TSPAN9, NRBP1, TRIM5, CREG1, ADK, KIF18A, E4F1, PRTFDC1, EPSTI1, INO80E, TFAP2A, ADNP, NEIL1, MAD2L1, TF, KIFC1, TGFB1I1, KCTD3, ZDHHC13, SF3B4, POLDIP3, PCNA, NLK, OXSM, ALG14, CAPNS2, BRD10, HCAR3, KLF11, MYO1F, ZNF687, ARHGAP31, CCL18, NIPBL, SLC25A22, SCARB2, NKRF, DHX9, RETREG1, SPAG5, ATG2B, POLE4, ENTPD1, PRKACB, PAQR8, ENPP2, CEACAM5, MCM3, GRWD1, USP13, PCDHB16, RFC3, CMPK1, SMARCC2, CD3E, CTSW, COL4A1, TRPS1, MAPRE3, ITGAV, VASP, GUCA1C, FAR2, ENO2, SETD9, PTCH1, ORMDL3, QRICH1, TMCO4, CCP110, INTS14, FRMPD3, TCL1A, ARRB2
Column: mmc4.xlsx-Module_gene_list-V23

Genes (188): RASA1, SLC25A26, CLEC7A, KEL, KITLG, SSBP1, YPEL2, AKAP1, CHI3L2, NCAM1, TLR1, ANTKMT, CTSC, CLEC11A, HDAC6, WWP2, AK4, GPBP1, LARP1B, BLCAP, PLAAT1, CRIP2, HGF, NCAPG, FCER2, TLCD4, GIMAP8, SGO1, ADCY9, PYGL, MXRA8, NUSAP1, ITK, MET, DUSP16, FZD5, DNAH1, RCVRN, CD3D, NR2C2AP, TRIM41, KLF1, TAB3, TOMM22, SERPING1, MMP23B, WHAMM, AGMAT, FADD, TYROBP, GRAP2, ITGA1, PIK3C2A, GNB5, VCAM1, PPP6R3, DIS3L, C5AR2, ZNF679, UTP4, MSANTD2, BANK1, TRIM68, NUDT22, LRRC45, SLC23A3, TMED1, HLA-DMA, ITM2A, BCL11B, TMEM14A, ZXDB, RHBDF2, CD3E, TULP4, OMD, TOB2, SCAMP1, ZNF616, MCM2, AMY1C, SECTM1, ZAP70, TARP, FGD4, FNDC3B, ZNF513, FTL, CLDN3, ZNF260, HSD17B11, SLC6A6, CDKN2C, VIRMA, EARS2, TAF5L, UGT2B7, AMACR, PNOC, BZW1, CD93, SNAI2, BAGE, EHD3, RNF150, MCTP2, ERI1, TRHDE, CD300LB, IGL, CST7, PTGER2, DOP1A, ACSL3, FBN1, KIF11, CORO1B, CBFA2T2, FOXO4, STK38L, TWF2, DNAJB5, DYSF, LITAF, TMEM256, UBAP1, CCT4, CCNY, HCK, HNF4A, HSPA4, RORC, APOBEC3B, PPBP, CENPA, CLU, HTR3B, ASTN1, PDGFC, SP1, CAPN6, MARCKSL1, IGF1R, CYRIB, GBP5, TLR4, NUMB, CDR2, H2AX, PGM5, CELSR1, HAT1, NR1I2, COG5, ANKRD22, DTNBP1, SYS1, ANKRD13A, PTGS2, XCL2, MTDH, AMIGO3, CXCR4, SLC9A9, CYFIP1, SRP72, MACIR, IPO7, KLRC3, CCL19, MED27, FABP5, ATP2A3, ARL4A, GZMH, ZNF436, FCER1A, LYN, EXOC5, TNRC6A, GOSR2, HAUS2, AP2B1, RPL36AL, BSPRY, RPS14, CD99L2, PPP1R35
Column: mmc4.xlsx-Module_gene_list-V24

Genes (179): CLDN4, COL14A1, SKIL, TRIP13, ARPC2, MSH2, RPP25L, ZNF181, FZD5, ALDOC, TAX1BP3, IL21R, PRR7, CDHR5, C1orf216, INKA2, CD24, CDK1, CD69, MAB21L3, CST3, TLCD4, GALC, MLKL, UBE2T, SGO2, UNG, SIGLEC7, GPR171, SPINT2, COL5A2, PDCD6, HNRNPU, DPYSL4, MRPS23, SLCO4A1, ELP5, GRAMD1C, IL1RAP, FRMD4B, TFEB, RSL24D1, FOXA3, TNFSF10, DEPDC1B, ZNF525, LCK, TOPBP1, KDM1B, PEX16, KCNE3, FPR2, CLEC4A, CXCL9, CKAP2, MYD88, NCAPD2, MCM8, JHY, VNN2, PHC1, MRPS25, RRP8, TSPAN2, ALG2, ARHGAP10, MUSTN1, TDG, EPB41, PACSIN2, BAIAP3, PRIM2, PRKD3, FGD4, ACADVL, EME2, USP49, CLEC2D, LYG1, TRAF2, PCNT, CXCL12, SAE1, MRPS9, LPIN1, ZAP70, CD82, KIF23, SIRT7, SPATS2, TRIM32, HAGH, PPFIA1, CCNG2, B3GAT1, TMED10, STIL, ADM, DDX3Y, WNK1, PPP1R7, BTLA, RGS14, MICAL2, HOXC10, PSMG1, KIAA1191, NDUFAF1, TMEM168, PYGL, CANT1, CD200R1, SSH3, UBASH3A, TBC1D2B, SENP5, TMEM140, C14orf93, LYPLAL1, CLEC5A, MYO18A, FBXW7, SIT1, DUSP11, CTDNEP1, TXNIP, CCL18, SUSD4, TNNC2, XCL1, NCBP2, ADAMTS3, RILP, METTL22, SNRPD1, KLRG1, LTA4H, DHX30, CLN8, SLC43A2, CDKN2A, PXMP4, TMF1, GMNN, FRMD4A, MS4A1, RPL22L1, YPEL5, COMMD6, ACMSD, CD36, CDC14A, LTC4S, WLS, EPDR1, GFOD1, COL1A2, TLR4, NPL, PPP1CB, BCAM, LDHB, SC5D, TMPO, FCMR, DCUN1D3, TNC, DIP2A, DYNC2LI1, CDH1, CNOT9, ROCK1, KATNBL1, HHEX, PARP9, ATIC, NACC2, ENPP5, GRK6
Column: mmc4.xlsx-Module_gene_list-V25

Genes (176): SF3A1, BEST1, HSDL1, ETS1, TUBA4A, ELOB, QPCT, BCL2L15, FCRL5, TCEAL8, TNFRSF10B, KNL1, PKN1, UBE2L3, NFYB, NCAPD3, ZNF786, A1CF, SLC20A2, DECR1, BLOC1S6, CERS5, RPA3, FEN1, ELL3, GYPA, ONECUT2, SLC10A3, NFKBIE, PARPBP, PSMG3, SLC2A1, SPIB, FYN, ABCC1, SHCBP1, PCSK9, RAD51, MBNL2, PLCG1, LYN, CSDE1, BUB1, ZFP1, CCNF, TCEAL4, CENATAC, INS-IGF2, CD22, RSAD2, KRT20, TTK, IGH, KIT, CUL4A, C2CD2, SOX13, TMEM132C, POSTN, GPX2, ZBTB41, ACOX3, EMP3, TFB1M, BRI3, GIMAP4, CPNE2, GYPC, GRM5, SLITRK4, KLRC1, SIRPA, CHD6, LRP11, ZNF761, GBP1, G0S2, ARHGEF2, ARSD, TBXAS1, TIA1, SEC31A, FLT3, RHOT1, CXCL8, NR2C2, WTAP, NLRC3, C19orf53, GAR1, DSTYK, HAT1, NRP2, P2RY10, TREM1, DNM3, ADAR, CHCHD5, MBNL3, MAGEH1, TTC4, TRA, LAMP3, TLR5, COL1A1, GTF3C1, C1QA, RSPH9, SHANK3, ZEB1, RFFL, GINS2, LIAS, MCM7, SLC3A1, SF3A3, RAB12, LIMK2, SHISA4, RECQL, MTM1, FPR1, ECHDC3, SLC49A4, ENG, WASHC2C, MME, ZNF385D, HK3, OSBPL7, ORMDL2, HAL, TNFRSF25, NOL9, XPA, ALDH2, SLC1A2, CTC1, LRP12, GTF2H1, CD14, SLC25A10, TMEM116, PRAM1, TAF1B, TARS2, ZBTB14, CLDND1, RHOC, MAL, ADPGK, SNAI2, RMI1, ANKHD1-EIF4EBP3, ZNF384, OPLAH, FGR, DCAF4, THOC6, TMLHE, CD3G, NFATC2IP, SMARCD3, SELENOO, CSAD, FGFBP2, CTSL, PNOC, TMEM50B, IL1R2, NCOR2, IL18R1, SLC39A14, CISD1, ACSL5, MBOAT1
Column: mmc4.xlsx-Module_gene_list-V26

Genes (172): BLM, IGFBP7, TAF9B, PHLDB1, SLC29A3, NIP7, UQCRFS1, CBR1, FLACC1, OCIAD2, ZAP70, FCAR, DPP4, BRCA1, UHRF1, GAMT, PABIR2, ITPA, CDCA4, ANP32A, RBL1, SMC2, CD3G, NCR1, PSMD13, DERA, TLR5, AKIRIN1, PRRG4, DENND5B, PXYLP1, MFSD12, SCML1, ZWILCH, CHEK1, ST3GAL6, TIGD7, DOHH, TUSC2, CD163, TCIRG1, IWS1, RIOX2, KCNJ15, SLC71A2, KIF23, EXT1, FGR, ERCC1, C16orf54, FPR1, EPHA4, SCML4, TRAF5, NPTN, AMER1, CD9, POLDIP2, ATP5PB, TSPAN13, STX5, TARP, RUNX3, GLCE, USP51, CBX7, PRKCH, NSUN6, PSMD3, RPA2, IGSF6, ANKRD36B, ALOX5, RTP4, CEACAM3, NCKAP1L, CXCL11, PCF11, DUT, GATA3, KALRN, NCAPH, TNFRSF13B, CSNK1G1, TCF4, SETDB1, ACSM3, OSBPL2, COL5A1, EEF1AKMT3, FBXO6, MMD, CCN2, SREBF1, GRB10, TK2, IRS2, PTPRM, COL6A1, HTRA2, TREM1, LIN52, FRAT2, NCALD, OR8U9, FUT3, HAVCR2, FZD5, DHPS, SH3BP2, POLR1B, QSOX2, ZCWPW1, ZFP30, RNF19A, CDC45, LAX1, COPS2, MAPKAPK3, LRIG1, ARFGAP2, HMGCR, VRK3, CD33, ACADM, MARCKS, PHF13, CLDN7, KCNG1, CXCL12, ARL1, ACTN1, GSDMB, LIG4, MYG1, GPR146, CDC23, MPZL3, NR1I2, PPHLN1, CLTRN, APOOL, MMACHC, DMXL2, PSEN2, CEACAM4, ADGRE1, PAWR, GLE1, DHCR7, TPPP3, DNAAF19, PSMD11, TIMELESS, TSLIG3A, PCDH20, PEX14, TBC1D23, GCC1, GHR, BCL3, GLS, SUGP1, H2BC12, NRDE2, USP48, FOXO3, RIOX1, WDR33, COX19, BTN3A1, ERH
Column: mmc4.xlsx-Module_gene_list-V27

Genes (165): GON4L, SNX16, IL13RA1, FBXL16, DTD1, RBM23, TACO1, TNFSF12, BRD4, RPS16, LY9, UPB1, HDLBP, LARS2, MALSU1, MYLK, FAM53C, CHMP3, KLHL14, MAU2, CD3D, KLF4, PPP2R2D, ADAMTS12, NRBP2, PICALM, NREP, ITGA4, CRISPLD2, HLA-DOA, KMT2E, EBF1, PLS1, MRE11, PKM, VCP, NSMF, PPP1R3D, TCN1, EIF2B4, RUFY1, IL18, F5, CD86, INTS7, C17orf58, DACT1, COX15, E2F7, RBL2, GIMAP6, CCNYL1, LRRC37B, ANO7, HECTD3, SLC17A1, YBX3, TNRC6C, KIF20A, RANBP3, ACAT1, MVB12B, SLAMF7, IL1RN, NXF1, WDR35, PRCC, SHKBP1, ABCC5, CDC20, MGAM, GCAT, PPAN, CD180, NDST2, ARHGEF12, EWSR1, GRIN3A, CSNK1A1, TSPAN33, NAALADL1, OGFRL1, SMARCA2, CENPF, CCNT1, ZNF286A, LUZP1, FCAR, TNFRSF21, TRIM61, TLR8, SLC6A8, SPAG9, CD14, CCR10, PLRG1, CDC37, DNAJC10, ERCC3, DLL1, CAMK2D, CARS2, DLAT, ESPL1, LGALS8, PRDX1, LARS1, RNF128, IL7R, FCGR2C, CDH5, TTPAL, RTF1, PARP10, SIRPG, CSF2RA, YY1AP1, CD2AP, LMTK1, SLC25A37, ANK3, EAF2, IKZF4, FAAP20, BMP2, COMMD7, S1PR5, DSE, CHRNE, VCAN, COL4A2, DIAPH2, CSF1R, WDR48, NUF2, ID3, DYSF, GOT1, SULT1A1, ADARB1, SAMD3, SDHAF4, CXADR, CLIC3, ANKRD50, CENPM, MEP1A, CDK2, EPHB1, LRRC4, NCAPG, ACTR1B, ZYX, PTPRK, IFT74, ZNF302, PPP2CB, KCTD7, TENM1, HSPA6, RHOT2, COL6A3, TACC3, CLSTN3, WDR26
Column: mmc4.xlsx-Module_gene_list-V28

Genes (156): H3C8, ZBTB9, BAG1, FASLG, TICRR, SIGLEC7, NUP54, SIT1, ZNF222, CLEC12B, DTWD1, THRA, CXCR5, CEACAM8, BANF1, ORC1, MAP3K9, ASIC1, PSME1, EDN1, CLIC3, ENOSF1, OAZ2, PHF23, ME1, AARS1, TUBG1, IL18R1, FBLN5, FN1, TCL1A, SLC41A2, UQCC1, FBXO32, TTC13, APH1A, SLC49A4, SUFU, SPINK8, SLC75A1, DUSP23, NFE2L3, UBQLN1, MDM4, NQO1, GRAP2, RNASE6, LCK, FAM209B, CARD6, STARD8, HACE1, MPEG1, MCMBP, SLCO4C1, SPTA1, FPR1, CELF2, XK, HAGHL, GBE1, COL6A2, HSF2, BMP2K, CST7, ARHGAP33, ARF4, RAD21, WDR33, ELOC, TOP2A, MAPK7, TIPIN, HNRNPM, FAM20A, ATAD2, IL18, AQP9, ARSB, SLC22A16, MRPS16, GIMAP1, GPNMB, RABL2B, PCNP, KCNJ16, ADAM2, MYCL, HDGFL3, RNH1, TUBGCP2, B3GALNT2, SH3YL1, SIK1, TRAPPC14, IFT38, SCAF8, STEAP3, MARCO, TMC5, SEC14L5, RAD17, POLE2, NINJ1, G2E3, PRKCD, SOD2, SPIB, RNASE2, GEMIN5, MRPL38, MAPK3, ATP7B, RIOK1, TAF4B, TNFRSF10A, TMEM80, FCMR, CD300A, MOB3B, PXDN, GPA33, KRTAP21-2, TRIM22, CDC20, TAS2R13, SCRT2, PAIP2, SESN2, VEGFB, CD14, CEP95, PIK3CD, ECSIT, BMAL1, NMD3, LRRFIP1, TRIM51, LGALS9, ISLR, ZNF831, SLC22A4, PRKCH, FNBP1L, PNOC, FFAR2, TAF5L, MMUT, SPCS2, PSME3, DNAJA1, BLK, ANKRD17, GOLGA7, MELTF, LACTB
Column: mmc4.xlsx-Module_gene_list-V29

Genes (157): BTBD2, ICOS, NBN, MLLT3, MELK, CD81, KCNE5, ABCB9, C8orf76, GBP3, CTAGE6, GUCY2C, NCAPG, LTV1, CENPU, PRKCQ, MCOLN2, INHBB, APOBEC3H, NIPAL2, CDK1, AGFG2, NLRX1, CLEC12A, DNAJC13, GXYLT2, ANKRD13C, AHNAK, DHX35, GFM2, FSTL3, DNAJB6, CRTAP, LHPP, SLC24A4, RWDD4, DLGAP5, FUT5, PFKP, MET, UCP3, PAWR, PRDM15, FIS1, SPC24, BCL2A1, P3H2, FKBP1B, ZNF623, PTPN4, PCDH9, TRD, CNPY3, PIK3CA, HBB, HORMAD1, STAP1, HS2ST1, HLA-DQB1, ALCAM, LIG3, MS4A14, NIPA1, SHQ1, ST6GALNAC3, ABHD12, PER1, MYC, GOLIM4, SLPI, CDC45, VPS52, UAP1L1, CNOT10, PTS, DNAJB14, FAM162A, PRMT2IP, ZNF236, RPS29, PAIP2B, MMP2, APPL2, GCSAM, PTPRE, PCNX2, LAPTM4A, VCAN, PTPRR, OSGIN1, SLC25A23, SIAH2, SHC1, GPR157, SLAMF1, COL17A1, SERINC3, ZNRF1, ZNF543, RBPMS2, CTH, PPRC1, SNRPD3, ZNF20, GRN, SIN3B, TIPE2, MAX, ATG4A, POU4F1, S100A6, COL6A3, ARMC8, THNSL1, TNS3, POFUT1, TMEM164, HERPUD1, TBXAS1, POT1, FLRT2, MFSD8, GRIPAP1, NLRC3, UBASH3A, SLC17A3, KLHDC8A, DNAJC24, COX7A2L, CDC25C, TLE3, ANPEP, CCDC80, TMUB2, PTBP1, TSEN2, JAM2, TIGD2, PSMC1, RUNX2, CREB5, FLYWCH2, SNAPC2, SEC14L1, DPP8, TLR8, R3HDM2, YWHAG, MCTP1, PLD1, KIR3DL1, MSRB3, KLF2, FES, ADAM15, GORAB, RRM2
Column: mmc4.xlsx-Module_gene_list-V30

Genes (152): CSF3R, BZW2, C7orf25, ADGRE3, CLEC12A, MBP, NPLOC4, CNFN, CD3G, TRIP11, GNA12, SF3B1, PLA2G12A, ACAD11, MAT2B, RXRA, MXI1, CCDC198, SLC16A14, PIP4K2C, HGD, ALDH9A1, ATP11C, ZKSCAN1, SIRPG, NCOA3, ITGB6, ACHE, ZAP70, IRAK3, AHDC1, KLHDC3, RTF2, FAM20C, CD83, CCL15, CD180, TLR7, ZNF684, AMZ2, GLB1, PON2, SPC25, CX3CR1, CIB1, TMEM119, SPCS3, CBLB, EIF3A, VPS13C, VNN1, PHYH, UBE2E3, P2RX1, SGCE, CEP55, PTGFRN, RPS11, KYAT1, ARHGAP1, TPTE, DEDD2, SNRPN, MATR3, SQLE, EEF1B2, STK32B, NEDD8, CLEC6A, ATP6V0E1, IFI6, ZNF230, SIRPB1, BLK, RASGRP1, NUP160, CENPU, TMEM184B, PFAS, MYO9B, RXRB, GPX2, PCSK5, POGZ, FCGR2A, SBK1, SCGB1C1, ITGB3BP, GNLY, XPO1, RALGPS2, ARHGAP27, CDC25A, MECP2, BAG3, SHANK3, RNF214, ZNF565, STMN3, RNF144A, RACK1, MIEN1, VPS26C, POU2AF1, HSPB1, CD28, POLE2, FZR1, OSM, TIMM13, MITF, LILRA1, PDLIM5, KLHDC4, SELENOI, MDN1, UGCG, LACC1, SMC2, DMRTC1, MEF2C, ANO9, DPP7, TYMP, NSMCE1, ERO1A, NDUFB7, ADGRE1, SDHAF2, NAGA, PNPLA2, LILRA3, CTHRC1, PPP2R1A, KIR2DL5A, MPP7, NDUFA6, NPY1R, SRPX, SPI1, ASCC2, PLBD1, SLC40A1, CHST14, SLCO3A1, RAB4A, DOCK8, ACOT8, ZNRD2, KDM4C, CCT7, TRO
Column: mmc4.xlsx-Module_gene_list-V31

Genes (157): CHD4, CYB5R3, LILRA1, E2F5, POLR2M, RUSF1, COL12A1, PTPN22, TGIF1, CD22, AK1, GLCE, SMAD4, CHRNB3, FYB1, ALDH1L2, NFKB1, MLKL, STEAP4, NASP, SLC25A39, SYNM, PRMT5, IMPDH2, NAIP, RPS6KC1, CDKN3, GLYAT, CATSPER1, SETX, ZNF226, FZD8, THEM6, TLR7, LY75, SAMD9, MST1, TPRA1, OGFR, ING4, ZBTB11, CKAP2L, ACTG1, VGLL4, SPC24, EBF1, FCHO1, FBRS, MFGE8, LTAP1, CEP135, ST7, SMAP1, TUBA1B, CD19, PTPN2, HEXIM2, MAP7, RERE, SYNGR1, IGFL3, USF3, PAG1, SH2D2A, MAP3K20, UBE2D3, BEX5, WNT10A, SLC36A1, CD274, FES, CHD3, GJB2, KMO, SLC17A9, CMTM2, WIPF1, EPB41L4B, AUP1, KIF11, ERLIN2, EPHX2, C2CD5, PROS1, PRKAR2B, BFAR, RAD51, GJC1, GATA3, DYNC1LI2, AUTS2, ABHD14B, IGL, CHRNB4, CHD9, CTBS, CHAC2, MGST3, ULK2, ZC3H18, NSUN7, MGP, RUSC1, LST1, CD8B, TFG, GP5, CACFD1, JCHAIN, SERP1, TLR4, TMEM120A, KIR3DL3, GRPEL2, ZNF816, LEPROTL1, RPS6KA3, TMEM41B, TMEM100, ASIC1, ADCY3, IP6K2, ACACA, TPD52L2, MPDU1, TGM2, RAB30, DPYSL2, KCTD10, OAZ1, FOXN2, FLAD1, CD27, JADE1, KIFC2, ANKFY1, DCTN1, EPOR, FAM78A, DNAJB11, HIGD1A, NRIP3, SAMD1, OR56B1, PTPRE, HK3, RTKN, LRG1, COMT, ADGRE2, PPIL2, GLUL, PRKCH, PIP4K2B, MRPL46, SIRPA, HGH1
Column: mmc4.xlsx-Module_gene_list-V32

Genes (150): ABHD17A, RBM11, RFXAP, LTAP1, EMP1, FGD4, GYPE, FPR2, GPNMB, ECPAS, RASD1, SF1, DUSP5, TRIP12, USP36, MCM8, GTPBP3, ZNF823, PRKCH, TMEM126A, TMEM42, EGR1, DHX29, CCL23, RHOH, POLR3GL, CR2, MTIF2, MIGA2, STAMBP, RHOU, PVALB, ARHGEF6, MAP3K7CL, MANSC1, ICOS, MTFP1, COL1A2, MAN1A1, GALM, TCL1A, RETN, CXCR5, HERC5, NOL8, PLPPR2, MNDA, TMEM263, GTPBP1, PLEK2, HOXA9, SPOCD1, KNL1, SRSF11, TENT2, VCX2, SPRYD3, SS18, DBT, ITGB3, PIGH, ATP10B, BBS10, ADAM28, GH1, TRIR, SPC25, SRBD1, ITM2C, PRSS33, HCST, TBPL1, CDK13, DGUOK, PCDHB14, ACSS2, IQCN, MCM7, CHMP6, PDPR, EPG5, FASLG, WDR19, ICAM1, GPR68, SNCA, BCOR, NAGPA, NICN1, ACY1, DGCR6, CACYBP, SLC7A7, NAT1, LILRA2, PSEN1, PRDM10, POLR1C, NDUFV3, SLC39A3, TTYH3, LY96, CTSG, HADH, ESAM, CDCA7, OBI1, P2RY1, NARS2, EIF4A3, TK1, CCR9, FKBPL, STARD10, GPR141, LTBP3, SLC43A2, OSBPL10, ZBTB7A, TOP2A, MPO, VMO1, PLAC8, INTS10, PRKCA, TOX4, RNF19B, CNNM3, BABAM1, CLDN15, NLRP1, OTUD1, RWDD2B, TBC1D9, HLA-DOA, LRRC32, POP7, SLC22A2, FKBP15, IL2RB, MPRIP, SENP7, ATXN10, SLCO3A1, NCAPG2, GNL3L, CFB, ACVR1, FBXL6, FHIP2A
Column: mmc4.xlsx-Module_gene_list-V33

Genes (140): NPRL2, TADA2A, MAF, SDC1, BCL6, PPP2R1B, HPSE, FREM2, MAPK6, GCDH, SIGLEC7, BRCA1, AGPAT4, TP53, WDFY3, SMN1, MAPK4, PIK3R5, CAVIN2, PIK3AP1, CLEC1A, COL6A3, ITPKA, YARS2, CHP1, NT5E, MCM6, FNIP1, ACHE, PAX5, PRELID1, PRF1, CD24, STMN1, ARHGEF19, MCM4, DMAC2L, TOR2A, SLC37A3, NOD2, SWT1, ATP5F1B, TEAD2, HLA-DQB1, RAB9A, FAM131C, RASSF5, PSMD4, UBALD1, NOL11, SATB2, LYST, PPP2R5D, KYAT3, ITGA5, COL1A1, LRATD2, GRN, P2RY11, SLC24A1, PDXK, SKA2, HLA-DQA1, ANKRD12, NCR3, CSF2RB, PPHLN1, PRR5, SCYL3, MGLL, CXCL9, KIF20A, CXCL1, WDR43, RUNX2, EXOC7, XK, RADX, PPP1R16B, MPP1, ABHD12, RPL4, PTPRC, STX16, ZMIZ1, PLD4, GMDS, MARCKS, TMEM64, PGK1, RAB29, GLYCTK, CD8A, DDX42, ELOVL7, DNAJB9, TMEM109, DHX58, MBOAT2, MTMR10, SLC25A19, DERL2, LPAR6, ACOX1, LDAF1, MCRIP2, CD28, ZNF544, NCOA7, NETO2, RNF43, CSF3R, WDR20, NUP58, UBE2T, RAB24, SLC26A11, MYO1C, SIGLEC1, KL, RAP1GDS1, PACRG, IL1R2, CEP68, COXFA4L3, CD68, GATAD2B, EIF4G3, COX8A, S1PR3, LILRB2, SH2D1A, IRAK3, FBXO41, ZCCHC3, RRAS2, BMP2, ZNF77, TICAM1, PIGW
Column: mmc4.xlsx-Module_gene_list-V34

Genes (134): FLCN, IL3RA, ASB1, TNFSF12-TNFSF13, ABCA8, CLEC2D, PLA2G15, LCK, GHITM, COL6A1, ZNF813, NIBAN1, MAP2K3, CXCR2, SF1, ATP5MC1, MLC1, UCMA, DTL, SYNJ2BP, DHCR24, TMEM44, SLC26A3, NCOA1, DRAP1, MARCO, ERLIN2, SNAP29, ANKRA2, TMED5, RHPN2, MBD4, FFAR2, TMCC1, ITGAX, ZNF385A, CD9, SAMD3, CREBZF, EEF2KMT, RPL41, BTK, FAM111A, ENC1, TRIP13, ASB3, MCM5, RBSN, ST14, PRKCQ, IFI30, PCCA, ASPH, MAL, CASP5, ADCY9, ZNF75A, FUT8, AGPAT1, GAA, SMPDL3A, PSMD14, UBE2G1, CENPN, LRRC23, ASPSCR1, NFATC3, PIGU, COLEC12, TFE3, APOBEC3B, TRIM44, SELP, DHDH, COL6A2, TTYH2, GOLM1, STT3A, IL32, CCZ1B, GPSM1, BBS10, CD6, CX3CR1, TXLNG, SPINK2, PYGO2, LRRFIP2, PPM1D, THOC5, PTMS, PFDN2, IGH, TMEM121B, H3C7, PDE6A, TARBP1, PIBF1, TESK2, ADAM7, SLC71A1, KATNAL1, TBP, CEACAM1, SCYL1, ITPR3, PEPD, CABLES2, KIF20A, TMTC4, E2F5, RASGRP2, MICOS13, ZBTB16, ATF3, HOMER2, XPC, NCF1, PCID2, MYCBP, WDR5, NOD2, CLIP3, IL1RN, CLEC5A, STK11IP, CASP10, BANP, LACTB2, LHFPL2, HELQ, NEDD4, RPS19, GTF2A1
Column: mmc4.xlsx-Module_gene_list-V35

Genes (130): PTGES, SACS, WWOX, AP5S1, TAF6, MTMR3, GMPR, IGLL5, TSHZ2, SELENOS, VEPH1, N4BP2L2, EIF4E3, ADK, KHSRP, ZWINT, SERF1B, ATP5F1D, UBL7, PLA2G7, FASTK, POLR3H, PPP3CB, JADE3, PLK1, KCNJ2, MAK, KXD1, KCNMB3, BST1, ZNF430, OSBPL11, DENND5B, CD274, SDHB, GIMAP7, SLC1A3, NFIB, ATF6, ARAP1, METAP2, CPT2, LEF1, SERPINB2, ATP5PB, ZMAT2, NUDT15, TPP1, PHF2, DDIAS, TSPYL2, EEF1B2, AQP9, TLNRD1, RNF24, KLRK1, PCNA, PLEKHG1, NPEPPS, TMEM43, MUL1, MYH10, SIPA1L2, MCM4, SDK2, LMAN2L, DDX54, REPS2, ENKD1, PTCD2, NKG7, DUSP6, MAL, MRPS33, TMEM54, EREG, ABCB4, UNC93B1, RBMS1, NDUFAF2, EML4, NACC2, UBE2J1, INO80C, VHL, OXER1, IDI1, MAGEL2, KLHL7, GOLGB1, VILL, FUNDC2, VWF, GGH, MGRN1, EPCAM, TCP11L2, UBE2L6, KMT5B, CENPM, ABLIM1, LST1, LRP1, CHM, B4GALT7, NUP85, TTC27, ORM1, NELL2, CCL23, GEMIN6, ACP3, RPL7A, PSMD5, EMP1, STRADA, TIMM23, CPA3, RPS27, GALNT10, NUFIP2, COX7A2, LILRB3, FAM167A, HTR1E, BIN1, SLC27A1, BEX3, SCN1A, GSTM1
Column: mmc4.xlsx-Module_gene_list-V36

Genes (128): CNOT11, CYP51A1, RRP36, BEND5, TEX10, GZMA, SIGLEC1, F5, TNFRSF17, GATA1, MYL9, MNDA, BCR, TFRC, NECAP1, PXN, UBE2Q2, DCP2, CCDC107, RRP12, OR1L8, TSN, TERF2IP, INTS1, LILRB2, MPHOSPH9, CENPK, LILRA6, RBM14, MCUR1, IPO9, CRIP1, CDK5RAP3, SLC25A29, GGA2, MGAT4B, EOMES, FAM131A, DCLRE1A, STRN, EML2, PTPN22, PCSK1N, GAPT, SMARCD3, LSM4, PTPRA, SYCP2, UNC50, GSTM2, LASP1, WBP2, ATP5MC1, HIP1, GLP2R, MKI67, ACYP1, RBBP4, NUSAP1, SLC40A1, CIITA, PARL, SELP, SPTAN1, ZNF614, LBH, FEN1, PRKCD, WDFY3, PML, H3C14, FCRL3, MAEA, CD8B, TSPAN8, CPA5, MTNAP1, NOC4L, DHFR, ALX3, PUS10, NOL10, ANKAR, GPR174, LRG1, GGNBP2, EIF1AX, ADTRP, RTN4, DHX36, ADIPOR1, TSEN15, LIPA, NLRP2, RIPK3, KLHL9, SP100, POU2AF1, NCAPH2, TASOR, OTULINL, LCP2, TXN2, ARG1, MCM3, SKAP2, IMPA2, GNLY, BMP2, EVL, PPP1R14A, FKBP2, APOBEC3G, GLIPR1, P3H1, VSIG10, GIMAP4, FAS, TCP1, MUC15, CD86, CPQ, RCN2, S100P, RDH13, ZFR, MED25, KIZ
Column: mmc4.xlsx-Module_gene_list-V37

Paper: PMC11381778 (part 3 of 6)
